Paper: PMC8636710
Gene lists read by software from the paper's tables and supplementary files (Rummagene). Names were converted to human gene symbols, whatever the organism studied; row order is not kept.

Column: main.nxml--Gene
Caption: gene. The primer sequences of the tested genes in this work were displayed in **Table 1**  Sequences of genes primersCCR7CD206Runx2OPNOCNGAPDH
Genes (5): BGLAP, CCR7, GAPDH, MRC1, SPP1
